Gene lists read by software from the paper's tables and supplementary files (Rummagene). Names were converted to human gene symbols, whatever the organism studied; row order is not kept.

Genes (18): ANG, APOA4, C4BPA, CD14, CD34, COL12A1, F13A1, FAS, FLT1, GNE, GSTK1, HRG, ICAM1, IFI16, ITGAM, PAPPA2, PRCP, VSIG4
Column: JCMM-25-10614-s002.xlsx-LQ_PRM_result-Gene
Caption: Data  Click here for additional data file

Genes (16): A2M, ACAT1, AIF1, APOA4, C3, C5, C6, CD34, CLU, F12, F13A1, FLT1, GSTK1, KLKB1, PROS1, SERPINE1
Column: JCMM-25-10614-s002.xlsx-LPAc_PRM_result-Protein_Gene
Caption: Data  Click here for additional data file

Paper: PMC8581308
